Paper: PMC6039243
Gene lists read by software from the paper's tables and supplementary files (Rummagene). Names were converted to human gene symbols, whatever the organism studied; row order is not kept.

Column: v1.xml-Table_1-Guest; v1.xml-Table_6-Unnamed_0
Genes (6): BAG6, C6orf47, CLIC1, ENO3, GPANK1, PRB3

Column: v1.xml-Table_2-Guest
Genes (5): BAG6, C6orf47, CLIC1, GPANK1, PRB3
